Paper: PMC9530986
Gene lists read by software from the paper's tables and supplementary files (Rummagene). Names were converted to human gene symbols, whatever the organism studied; row order is not kept.

Column: fonc-12-959273.nxml--Gene
Caption: was detected by 2−ΔCt methods. The primer sequences used for analysis were listed in **Table 1**  Primer sequences of genes in the risk model used for qPCRβ-actinCCND1CYP2S1FABP4GSTM1MAPT
Genes (5): GSTM1 CYP2S1 MAPT FABP4 CCND1
